Paper: PMC4143666
Source: Rummagene, which extracts columns of genes from supplementary tables. Genes are given as human symbols even where the study used another organism, and not in the table's order.

Column: 1753-6561-8-S1-S84.pdf-2-Unnamed_3
Genes (7): BFSP2, IL17RD, LRRC58, MYH15, PARP14, RSRC1, SLC25A36

Column: 1753-6561-8-S1-S84.pdf-2-Unnamed_7
Genes (5): FGF12, FHIT, GRAMD1C, SHQ1, SLITRK3

Column: 1753-6561-8-S1-S84.pdf-2-Unnamed_10
Genes (6): BCHE, DOCK3, FGF12, FHIT, MYH15, ZNF385D

Column: 1753-6561-8-S1-S84.pdf-2-Unnamed_14
Genes (6): DOCK3, FGF12, FHIT, GRAMD1C, SLITRK3, ZNF385D

Column: 1753-6561-8-S1-S84.pdf-3-Unnamed_3
Genes (7): CACNA2D3, HAUS3, KALRN, POU1F1, SCN10A, SHQ1, SI
